Gene lists read by software from the paper's tables and supplementary files (Rummagene). Names were converted to human gene symbols, whatever the organism studied; row order is not kept.

Genes (18): ACTR3, ANTXR1, CFAP52, CIAO3, CSMD3, DISC1, EPHB2, HEXD, HHLA2, KCNN3, KRT6C, NAT14, OCA2, PTPRN2, RTKN2, SULT1C2, TESPA1, VWA1
Column: 13148_2021_1171_MOESM10_ESM.xlsx-Normal_W_vs_A_TCGA_gender_adj-Unnamed_1
Caption: them in a consistent racial/ethnic pattern as in our blood DNA analysis (Additional file **10**)  Additional file 10: Supplementary Table 10. Among 174 DM-CpGs, differential methylation between Asian and EUA in normal tissue from TCGA-LIHC dataset (FDR < 0.1)

Genes (92): ACTR3, AFAP1, ANKRD24, ANTXR1, APBB2, ARHGAP25, BTN1A1, CACNA1A, CAPZB, CASZ1, CCDC66, CDH23, CEP170B, CFAP52, CHD5, CHST14, CIAO3, CLIP2, CLMB, CLYBL, COL23A1, CRIP2, CSMD3, CTIF, DECR2, DISC1, EPHB2, FBXO31, FNDC11, FRMD4A, GABRP, GARIN1B, GATM, GLRX, GTF3C6, HEXD, HHLA2, INSIG1, JAZF1, KCNN3, KIAA0319, KRT6C, LIME1, LSP1, MAPKAPK5, MC5R, MCF2L, MGLL, MRPL15, MYOF, NAT14, NBL1, NCS1, NFATC1, NIPA1, NOTCH1, OCA2, OGFOD3, PAEP, PALD1, PALM, PCDH15, PDZD4, PGCKA1, PHF21A, PRAME, PRPSAP2, PTPRN2, RGS12, RPH3AL, RTKN2, SFPQ, SFSWAP, SH3BP4, SIRT6, SKP2, SLC27A1, SLC39A14, SOX6, SPIRE2, SULT1C2, TESPA1, THUMPD1, TMCO6, TMEM165, TSPAN32, VWA1, WHRN, WNT9B, ZAN, ZGPAT, ZNF628
Column: 13148_2021_1171_MOESM5_ESM.xlsx-Sheet1-Unnamed_2
Caption: 116 (67%) corresponded to 111 unique genes, resulting in 147 DM-CpG-transcript pairs (Additional file **5**)  Additional file 5: Supplementary Table 5. Estimated correlation between DM-CpGs and corresponding transcripts

Genes (11): CEP170B, CFAP52, CTIF, FNDC11, NCS1, NPY4R, OGFOD3, PALD1, SFSWAP, TESPA1, WHRN
Column: 13148_2021_1171_MOESM5_ESM.xlsx-Sheet1-Unnamed_3

Genes (7): FAIM2, IRS1, KCTD15, MC4R, PNPLA3, SH2B1, SPRY2
Column: 13148_2021_1171_MOESM1_ESM.xlsx-Sheet1-Supplementary_Table_1_Characteristics_of_metabolic_disease-related_SNPs
Caption: quality SNPs, all SNPs had a call rate ≥ 0.95 and a replicate concordance **1**  Additional file 1: Supplementary Table 1. Characteristics of metabolic disease-related SNPs

Genes (354): AARD, ACAP3, ACOT11, ACTG2, ACTR3, ADAM19, ADAM7, ADGRD1, AFAP1, AFF3, AGAP1, AGO4, AHRR, AIG1, ALDH2, ALPL, ANKK1, ANKRD33B, ANTXR1, ANXA2, AP1M2, APBB2, ARHGAP25, ARHGEF26, ARID1B, ARID3A, ARSB, ARSG, ASCL2, ASPRV1, ATCAY, ATP10B, ATP6V0A2, ATXN7L3, AURKAIP1, BIK, BTN1A1, C1orf216, C3AR1, CACNA1A, CACNB4, CAPZB, CASZ1, CCDC183, CCDC196, CCDC25, CCDC57, CCDC66, CCDC85C, CD160, CD5, CEACAM21, CELSR2, CEP112, CEP170B, CFAP52, CGREF1, CHD4, CHD5, CHST14, CIAO3, CLIP2, CLMB, CLN5, CLN6, CLYBL, COL23A1, COL8A2, COL9A2, COP1, COX18, CRACR2A, CRIP2, CRYGD, CSF1R, CSGALNACT1, CSMD3, CTBP2, CTIF, CXCR4, DAPK2, DCPS, DDX56, DECR2, DLEU7, DLGAP2, DNAH2, DNAI2, DNMT3B, DPH1, DPYSL4, DRC4, DUSP10, EHD1, ELFN1, ELFN2, ENPP3, ENTPD8, ENTREP2, EPHB2, ESPNL, EVPL, EVX1, FANCA, FBRSL1, FBXO31, FBXW12, FEZ2, FHIT, FIBCD1, FLI1, FMOD, FNDC11, FOXP1, FRMD4A, GABRP, GALNS, GALR1, GARIN1B, GATM, GBGT1, GFRA1, GIPR, GLRX, GMEB2, GPR20, GRK5, GTF3C6, HAL, HDAC4, HDLBP, HECW1, HEXD, HGS, HHIP, HHLA2, HOXD1, HRH1, HSD11B2, IL23A, IL6, INSIG1, INTS9, IQCE, ITGA6, ITGAE, ITGAL, JADE2, JAKMIP3, JAZF1, KANSL1, KAT8, KCNG4, KCNMA1, KCNN3, KIAA0319, KLC1, KLF13, KLHDC7A, KPNB1, KRT6C, KRT7, KRTCAP3, LBX2, LIME1, LMBRD1, LRIG1, LRPAP1, LSP1, LSR, LTBP1, MAD1L1, MAML3, MAP3K12, MAPT, MC5R, MCAT, MCF2, MCF2L, MCM2, MDGA2, METTL26, MGAT4B, MGAT5, MGLL, MGST1, MICAL2, MKKS, MMP9, MOCS1, MORN3, MRPL15, MRPL41, MRPL55, MXD3, MYOF, MYOM2, NAPA, NBL1, NCS1, NDUFS6, NEDD9, NFATC1, NIPA1, NKX2-2, NLRP6, NME9, NRBP2, NRXN2, OAZ1, OCA2, OGFOD3, OPCML, OPN3, PACS2, PAEP, PAG1, PALD1, PALM, PARP1, PCDH15, PCMT1, PDZD4, PEMT, PEPD, PEX10, PGCKA1, PGGHG, PGLYRP2, PGLYRP4, PHETA1, PHF21A, PIK3CD, PLA2G1B, PLB1, PLSCR3, PMVK, POFUT4, PPFIA4, PPIA, PPIL4, PRCP, PRKAR1B, PRM1, PRPSAP2, PTGDR, PTPRE, PTPRN2, RAB36, RAB37, RAB3IL1, RAB40C, RBFOX3, RBIS, RENBP, RET, RGMA, RGS12, RGS17, RHBDL1, RMDN1, RNF144A, RPH3AL, RTKN2, RYK, S1PR4, SACK1A, SACK1B, SALL3, SCARB1, SCG5, SCUBE1, SDK1, SEMA6D, SFPQ, SFSWAP, SGCE, SH3BGRL3, SH3BP4, SH3PXD2A, SH3RF1, SHF, SHROOM2, SIRPB2, SKP2, SLC27A1, SLC27A6, SLC2A6, SLC35B2, SLC38A7, SLC39A14, SLC60A1, SLC7A4, SLC7A8, SMAD2, SNED1, SOX6, SP6, SPIRE2, SPMIP3, SPSB2, SRPK2, SSU72, ST6GAL2, STC2, STK11, STK25, SULT1C2, SYT3, SYTL2, TACR2, TAF4, TCTN2, TESPA1, TF, THPO, THSD7A, THUMPD1, TIAM2, TLL1, TMCO6, TMEM154, TMEM165, TMEM240, TMPRSS9, TNFRSF4, TNFSF13B, TNR, TOM1, TP53I3, TPM1, TRAF1, TRMO, TSPAN32, TTLL10, TTLL8, TXK, UBTD1, UHRF1, UNC13A, UQCC4, VPS4A, VSX1, VWA1, WHRN, WNT9B, XPO4, YBEY, ZAN, ZC3H11A, ZDHHC14, ZNF135, ZNF331, ZNF577
Column: 13148_2021_1171_MOESM2_ESM.xlsx-SuppTable2-Unnamed_1
Caption: cell type composition: 160 of the 174 were found among the 730 (Additional file **2**)  Additional file 2: Supplementary Table 2. Significant DM-CpGs from analyses with and without adjusting for cell composition

Genes (54): AFAP1, ANTXR1, APBB2, ARHGAP25, CASZ1, CCDC66, CEP170B, CFAP52, CHD5, CHST14, CLMB, COL23A1, CRIP2, CTIF, DISC1, EPHB2, FNDC11, FRMD4A, GABRP, GARIN1B, GLRX, GTF3C6, HEXD, HHLA2, KCNN3, KRT6C, LIME1, MC5R, MCF2L, NAT14, NFATC1, NOTCH1, OCA2, OGFOD3, PAEP, PALD1, PCDH15, PGCKA1, PHF21A, PRAME, PTPRN2, RTKN2, SEPTIN9, SFPQ, SFSWAP, SKP2, SLC27A1, SOX6, SPIRE2, SULT1C2, TESPA1, TSPAN32, WNT9B, ZAN
Column: 13148_2021_1171_MOESM11_ESM.xlsx-Sheet1-Unnamed_1
Caption: 5A, the left panel depicts the Asian versus EUA difference. Of the 174 DM-CpGs, **11**  Additional file 11: Supplementary Table 11. Among 174 DM-CpGs, differential methylation between tumor (T) and adjacent normal (N) tissues from TCGA-LIHC dataset (FDR < 0.1)

Genes (70): ACTR3, AFAP1, APBB2, ARHGAP25, BTN1A1, CAPZB, CASZ1, CCDC66, CEP170B, CFAP52, CHD5, CHST14, CIAO3, CLIP2, CLMB, CLYBL, COL23A1, CRIP2, CSMD3, DECR2, EPHB2, FBXO31, FNDC11, FRMD4A, GABRP, GARIN1B, GATM, GLRX, GTF3C6, HEXD, HHLA2, INSIG1, JAZF1, KCNN3, LIME1, MCF2L, MGLL, MRPL15, NBL1, NCS1, NFATC1, NIPA1, NOTCH1, OCA2, OGFOD3, PAEP, PALD1, PALM, PCDH15, PDZD4, PGCKA1, PHF21A, PRPSAP2, PTPRN2, RTKN2, SEPTIN9, SFPQ, SH3BP4, SKP2, SOX6, SPIRE2, SULT1C2, TESPA1, THUMPD1, TMEM165, TSPAN32, VWA1, WHRN, WNT9B, ZAN
Column: 13148_2021_1171_MOESM8_ESM.xlsx-Supp_Table_Biomarker-Unnamed_4
Caption: We further investigated the association of the methylation levels of 174 DM-CpGs with 2**8**  Additional file 8: Supplementary Table 8. Correlation between DM-CpGs and blood biomarkers (FDR < 0.1)

Genes (49): ACTR3, ANKRD24, APBB2, CACNA1A, CASZ1, CDH23, CFAP52, CHD5, CHST14, CLIP2, COL23A1, CRIP2, CSMD3, DISC1, FRMD4A, GABRP, GTF3C6, HEXD, HHLA2, INSIG1, KCNN3, MAPKAPK5, MCF2L, MGLL, MYOF, NBL1, NCS1, NFATC1, NIPA1, NOTCH1, OCA2, OGFOD3, PALD1, PCDH15, PRAME, PTPRN2, RTKN2, SFPQ, SH3BP4, SIRT6, SKP2, SLC27A1, SLC39A14, SOX6, TESPA1, THUMPD1, VSIR, ZAN, ZNF628
Column: 13148_2021_1171_MOESM6_ESM.xlsx-IPA_liver_52-Unnamed_1
Caption: including liver inflammation, hyperplasia, proliferation, cirrhosis, and regeneration. These are summarized in Additional file **6**  Additional file 6: Supplementary Table 6 DM-CpG genes associated with liver function and liver tumorigenesis as identified by IPA

Genes (48): ACTR3, ANKRD24, APBB2, CACNA1A, CASZ1, CDH23, CFAP52, CHD5, CHST14, CLIP2, COL23A1, CRIP2, CSMD3, DISC1, FRMD4A, GABRP, GTF3C6, HEXD, HHLA2, INSIG1, KCNN3, MAPKAPK5, MCF2L, MGLL, MYOF, NCS1, NFATC1, NIPA1, NOTCH1, OCA2, OGFOD3, PALD1, PCDH15, PRAME, PTPRN2, RTKN2, SFPQ, SH3BP4, SIRT6, SKP2, SLC27A1, SLC39A14, SOX6, TESPA1, THUMPD1, VSIR, ZAN, ZNF628
Column: 13148_2021_1171_MOESM6_ESM.xlsx-IPA_liver_52-Unnamed_2

Paper: PMC8507376
